Paper: PMC9886437
Gene lists read by software from the paper's tables and supplementary files (Rummagene). Names were converted to human gene symbols, whatever the organism studied; row order is not kept.

Column: v1.xml-Table_1-Near_COSMIC_gene_name
Genes (7): AKT1 EXT1 FGFR2 RAD51B SETBP1 TCF7L2 TENT5C
